Paper: PMC9277305
Gene lists read by software from the paper's tables and supplementary files (Rummagene). Names were converted to human gene symbols, whatever the organism studied; row order is not kept.

Column: fpsyg-13-897144.nxml--Unnamed_0
Caption: primary reasons in the literature that were used in more than one publication (Tables 2–**4**)  CounterargumentsCA1*CA2CA3CA4CA5CA6CA7CA8#
Genes (7): CA2, CA3, CA4, CA5A, CA6, CA7, CA8
